Source: Rummagene, which extracts columns of genes from supplementary tables. Genes are given as human symbols even where the study used another organism, and not in the table's order.

Genes (594): MEF2C CD180 BLK VSIG4 CXCR2 BLNK TRAF3IP3 LYN KCNG2 NRP1 OR10G4 SLC7A7 CLEC10A PIGX RABEP1 ARID5A F2RL3 PTPRC TNFAIP2 P2RY10 SH3BP1 C1QB CTSW PDK4 IL17RA TNFRSF11A AP1B1 TNFAIP8 ITK RASL10A ZFP36L1 RGS2 CYSLTR1 DNTT MAP4K1 CD83 NCF4 TTYH3 RIPK3 SLC40A1 ADORA3 TBC1D22A CARD11 SLC39A12 LIMD1 CEBPB LILRB5 LILRB1 KYNU EAF2 GAPT SUSD1 GRAP2 GPR160 RNASET2 PI4K2A DOK3 LRRK1 PARP15 CRTAM TMC8 MICOS10 NAIP HLA-DMB RGS19 IRF8 OSTF1 MILR1 GPBAR1 DENND2D CD68 MS4A4E NLRP1 TMIGD3 TLR2 STK10 BEND2 ZC3HAV1 CCL3L1 HCK P2RY13 HERC5 CNR2 TBXAS1 CASP8 RASAL3 CD244 PLEKHO2 CD4 CYTH4 APOL6 P2RX1 CD84 FCN1 HLA-DRA LILRA6 MFSD1 PLEK WWP1 HLA-DPA1 CYTH1 PLB1 MEFV GAB3 OSCAR TAGAP GPR65 SMAP2 KLF10 PPP3R1 SLC11A1 TCIRG1 CCDC88B TMEM236 SIGLEC10 SLC43A2 LCP2 RILPL2 HDAC9 ARHGAP4 TMEM156 C9 PLCB2 LCP1 CD163 SPP1 RUFY4 EPS15 ADGRE2 FGL1 CLTC TCF12 PTGS1 HBEGF MAF SPNS3 IKZF3 TNFSF18 LSP1 OAS1 XAGE2 BID TMEM40 NRROS THEMIS2 CD2 SLAMF7 ARPC3 LRRC25 P2RY8 SH2B3 PAQR7 AIF1 FERMT3 SUSD6 MCOLN1 SLA CD36 RYR1 APOBR ARID3A CD300LB KCNK6 LRRC74A C5AR2 TMEM86A CD300LF ALOX5AP LYZ F13A1 TUBB1 MS4A7 DENND1C ARHGAP45 NFATC2 SP100 PARVG HCLS1 CARD6 HERPUD1 ATG4C MS4A4A EPSTI1 FMNL1 RCSD1 ARRB2 UNC93B1 SLC17A9 MAST3 CTSZ CD1C ELL ABCA1 FXYD4 RESF1 FLT3 CCL2 AKNA CCL4L2 VAV1 FYB1 FPR1 AMPD3 TYROBP SUCNR1 PIK3R5 CORO1A SPACA7 PLD4 SLC15A3 JAK2 ITGAL ADAMDEC1 CCR2 SFMBT2 TNFRSF1B EEPD1 FCHSD2 GPR84 GMFG IFNGR1 ATP8B4 KLHL6 LILRA1 NKG7 AOAH RREB1 TGFB1 AFF3 CD14 NCOA7 CX3CR1 MGAT4A RENBP ATG7 SIRPD PRF1 LY86 GLUL CD37 TRPM2 B3GNT5 CYBA BATF B2M MPEG1 LILRB4 DOCK8 ICAM1 COLGALT1 KBTBD12 TNFRSF1A CSF2RB MARCO SYK CMKLR1 HPGDS UCP2 RASGRP4 DEF6 MNDA NAMPT MPP1 FOS LPAR6 MAP3K8 TBC1D12 GPR183 PLTP FCGR1A CCR5 SRGN RNF135 CNPY3 CCL4 RAC2 FFAR2 TM6SF1 SAMSN1 ARL5C IFFO1 TSPAN32 SLC37A2 SNX6 SAMHD1 CRYBB1 ACSL5 ABCG1 IL10RA MPL TFRC NFKBIZ ANXA1 PRDM1 RGS1 CCL8 BIN2 CD28 SIGLEC9 FOLR2 INKA1 ITGAD CSTA PTCRA CD74 C1QC TREM2 MYMX HTR6 ITGB2 P2RY6 IKZF1 SIGLEC6 SIGLEC1 PTAFR KCNJ5 NABP1 CLECL1 WAS RAB3IL1 ARHGAP30 FES MAFG ALOX5 TERB2 C3AR1 CTSS STK17B XAF1 MANBA RAB20 SIGLEC11 ITGAX FCAR ATP2A3 RNASE1 WDR91 CYBB ANKS1A CD38 TLR6 SLFN14 PMAIP1 MAN1A1 PAX5 TLR5 TPST2 PIK3CG TIPE2 IL12RB1 LYL1 CSF1R FCRL6 RGS10 CYTIP TLR1 NCF2 CD33 TMEM71 C1orf162 SLC22A16 GPR141 RASSF1 TMEM268 ARHGAP25 TLR7 SIRPB2 ITGAM NINJ2 PADI4 LILRB3 SIGLEC5 ACAP2 TNF SLC38A6 GNA13 TMEM150B TLR8 TFEC CLEC9A CD53 SLFN11 LAT2 RHBDF2 CD209 ARPC2 FCER2 CD40LG SKAP2 DPEP2 TREML1 NCKAP1L ARRDC2 ZFP36 OTULINL GRB2 LPAR5 TMEM106A B4GALT1 GJD3 STAB1 PSMB9 USP36 SERPINB6 MICB C3 SASH3 BMP2K NLRP3 BLVRB MRC1 CSF3R BTK TLR10 VENTX GPR34 IRAK2 SLC9A9 SLCO2B1 CD163L1 CLEC12A ADAP2 PRAM1 OXT MYO18B VPREB1 SELL ASGR2 RNF213 MGAT5 EHBP1L1 CSF2RA HLA-DQB1 FKBP15 ARHGDIB LGMN MCEMP1 ARRB1 MATK IRF5 CD247 HRH2 LY96 BLVRA OSBPL11 MYO1F PLA2G15 LST1 IL6R CTSL DAGLB ANTXR2 SELPLG LPCAT1 TIMD4 MKNK1 P2RX4 CIITA OR1E1 ARRDC5 SLC7A8 ITGA2B ZNF263 ADGRG5 SESN1 RAB39A TLR4 RBPJ VSIR GFI1B TNFSF8 RGS18 DAB2 GPR174 PLSCR1 HMOX1 MS4A14 CD7 MPO AQP10 CD86 DNAJC5 TMEM273 ADGRE5 TBC1D14 TRIM50 PTBP3 PLEKHO1 RNASE6 LGALS8 DENND4B LAPTM5 SH3BP2 NFAM1 HAVCR2 HLA-DPB1 CLEC1B RELT APBB1IP NCOA4 AMDHD2 OTUD1 MAN2B1 NFKBID LGALS9 ZC3H12D TRIM22 PRR5 APOL1 RUNX1 GLIPR1 LYVE1 LILRA5 SIGLEC7 SELENOP ARHGAP15 PTPRE PIK3AP1 SH3RF3 CCL13 LAIR1 C1QA PIK3CD PTPN22 SPI1 PSAP GPR132 EGR2 WDFY4 OCM2 HLA-DRB1 FCGR2A IL21R CD69 CCR1 C16orf54 CCL3 CD200R1 CTSB SNX30 HK3 CLEC7A CEBPD NPL SP140L SLAMF1 NME8 ERMN JAML RNF166 GZMB CASP1 MX2 NINJ1 DRAM2 CXCL8 TESPA1 LGALS12 POU2F2 FCER1G S100Z FPR2 ACY3 GNA15 NCR1 GADD45B CORO7 TBC1D10C FCGRT CD3G FGD2 DOK2 ADA2 LILRB2 DOCK2 GAS6 SLAMF6 GYPC CAPZB MS4A6A CLEC17A P2RY12 C11orf21 NCF1 HRH1 IL1B LY9 RCN3 FPR3 KCTD7 LILRA2 DAPP1 CEACAM4 INPP5D
Column: 41593_2026_2432_MOESM2_ESM.xlsx-Supplementary_Table_4-Unnamed_8

Genes (20): KCNK15 TRARG1 TMEM221 CPA5 POU2AF2 SHISAL2A EMX1 ASCL1 CCND3 THEM5 ENPP7 CCN4 TRIM40 OR4F17 OOSP4A PCDHAC2 BMPER RNASE7 MYL10 TTLL8
Column: 41593_2026_2432_MOESM2_ESM.xlsx-Supplementary_Table_4-Unnamed_9

Genes (855): GPI DYNLL2 RBFOX3 SOHLH1 CDC42BPA HECW1 BRSK2 KIAA0513 SEMA6D GREB1L FNDC10 SLC24A3 ONECUT3 SLC9A6 TBCB OR2M3 PPP3CC LGI2 TAC1 SLC12A7 RIPOR1 TMEM178B RUSC1 RIMS2 CELSR3 GPR139 CHRNA6 GPR39 DENND5B CAND2 SMIM17 AIM2 CDKN2D CNTNAP1 ARHGDIG ASRGL1 RRAGD NMNAT2 FBXO41 HMCN2 RTN3 RTN4RL1 MDGA2 PPFIA3 PHACTR3 MAST1 DTD1 GPD1L SPMIP9 NRG2 APC TMEM132A RELL2 TAFA2 IL36R FAM43B ZC2HC1A TMEM179 ATCAY FRMD3 SLIT1 CSPG5 EIF4E1B KCNC2 MGAT3 DNM3 CACNB4 FAXC SYN1 SCD5 SNX10 DLGAP3 ENPP1 SPHKAP SH3GL2 SLC16A7 RIC8B KBTBD6 CPLX1 RGS8 ZNF804B RNF24 ANK1 ZMAT4 NKAIN1 PYGB NAV1 ADCY9 NRSN2 SLC17A6 ANKRD7 NUDT3 SEZ6L OR2L3 TRIM69 VSTM2L AKR1C2 STS KCNK4 GRK4 SEZ6L2 DCHS2 EEIG2 KIFAP3 FXYD7 UNC5D PWWP2A KCND3 ABCA3 CARMIL3 MAPRE3 CD8B LPCAT4 ST8SIA1 DNER TNKS CGREF1 NDST4 GDAP1L1 AKAP6 MDGA1 SYNPR ZNF382 SEM1 TRPM8 SLC27A4 CLIP3 PRKCB OSBPL6 YWHAB ZNRF1 AP3B2 CPNE7 SLC4A4 ADCY8 ANKRD36C HORMAD1 IGLON5 TOR1B UNC79 VAT1L SLC6A17 FOXN3 CARMIL2 OR2L5 CXXC5 SAMD11 SRCIN1 JAKMIP2 LRFN2 DYNC1I2 TRPV2 TMEM38A MAP1A ULK2 SNX32 SYNJ1 CACNG3 NAT16 CHKB DHRS2 DLEU7 NCAN MUC3A MADD ASB5 CATSPERZ ATL1 L1CAM RRAD MFN2 ANK2 RADIL PTPN20 NPTX2 SNAP91 CREG2 PCNX2 CAMTA1 PCDHA4 MAPT CCDC136 CLSTN2 TLX3 PCDHA12 TTC9 GPRASP1 VWC2L FAM20C MTCL1 PDE3B SNCB LRFN4 BACE1 GAN CADM3 LRP3 PDZD4 DUSP9 PPP1R12B CDH4 CLASP2 MTURN KIF3C ATP1B1 CELF5 ZNF578 CNTNAP4 TLL1 CNTN5 TATDN3 IQSEC3 POU6F2 GDI1 CLPB PLBD2 STMN2 PPIAL4H GPR3 ARHGEF11 GRIN1 LRSAM1 GDAP1 MEI4 OLFM3 CCDC82 ZMYND8 MGAT5B ANKRD13B PCDHA8 C5orf52 IPO13 GPR61 RAB39B GLRA3 EPHA10 SMPD3 SLC35G2 PBX3 ABLIM2 LY6H NUP93 FARSB TMEM59L AP4B1 KLHL18 NAV3 KCNQ2 FEZ1 MOV10L1 DYNC1H1 RIT2 ABCC8 PPP1R1C ASIC1 CNRIP1 CHST8 CLSTN3 KIAA0408 OR4M2 KCNT1 CNIH2 SPOCK3 YWHAG CNKSR2 TM2D3 DOP1B NRXN2 UBE2QL1 REEP2 NT5M SLC2A11 CCDC112 PCDH11Y SLC25A42 SHANK1 KIF21B ABCB9 SLC8A1 RAB3A TNRC6C PRSS12 HS3ST2 RAB30 ZNF675 RGS17 TP53INP2 HAGH ATP2B3 FRY RGS7 RIMS1 PTPRR ONECUT1 PIANP UTP23 HCN2 FRRS1L SCN2A CPEB4 SV2C HSPA12A BCO2 ATP6V0A1 DPF1 TMEM47 TMEFF1 GLT1D1 CPNE9 SARM1 TDRKH SHISA7 YAF2 PFKP GPR149 STX1B CYP4Z1 MATR3 SHISA8 RGS11 MAP6 ARSG GNAO1 MTCH2 OPRM1 SMYD3 CHD5 CACNG4 MLLT11 CHRNA4 ADCYAP1 SLC9A5 CPEB3 TUBB4A JPH3 MCRIP1 CACNA2D3 MIIP PTPRN2 PRR14 RASA4 PEX3 PSD2 LRFN1 AGAP2 SYT16 PLEKHD1 MMP24 RAI2 LIMK1 NACAD RNF157 TRIM46 KIF3A NLN PDE4DIP MON1A CLEC2L ELAVL3 KLF8 TTL SLC6A15 ZNF804A RTN4R PCDH9 DOK4 ONECUT2 NOL4L POU4F1 CAMK2B PRDM9 METTL6 BICDL1 TTC9B RASGRP2 ACOT7 CLVS2 ACTN2 INA PCLO SYT2 ATP13A2 PAK5 GARNL3 CATSPERT MINDY2 TAFA1 GNG3 PCDHA9 ACAP3 KCTD8 PDILT STAMBPL1 LRRC55 TVP23A VSTM5 CFAP161 MARK1 CIB4 HES7 RUFY3 TBKBP1 PLPPR3 NCAM2 RNF220 HMOX2 DGKI PCDH17 DPYSL2 SEMA4F CAMK2G DPYSL5 SCAMP5 NTNG2 SYT4 ENOX1 TEX53 RPS6KL1 FBXL19 ASPHD2 UNC13C ZNF345 BRSK1 GABRB3 NAP1L5 TRNP1 GALNT13 CTNND2 SERINC3 CHGA CISD1 SLC25A12 JAKMIP3 FAM135B SLC25A20 LETM2 B4GALNT1 ELOVL4 CCDC92 TPBGL TCP11L1 SLC9A7 SV2A F7 ASPHD1 LIN28B KLC2 CHRNB3 TMEM175 SLC19A3 GRIP2 AMN1 TMEM39B AHCYL2 LIFR CLIP2 KHDRBS3 OR2M4 SAMD10 ARHGAP17 DOCK3 RAB3C TMEM130 SYP TMEM151A CEP85L KCNK3 EEF1A2 CASTOR2 PPP1R1A MANEAL PCP4L1 ZFR2 DNAJB5 RAB11FIP4 KCNH2 GSR RNF19A PRRT2 PRR19 AGTPBP1 PRKAR2A ARHGAP22 IGFL4 MSH4 SLC1A6 FAM171A2 RBFOX1 KRT222 APBA1 SHISA6 FKBP11 CRLF2 GLUD1 LPIN1 CDH18 HDAC5 RAD51D TMEM192 ELAVL4 GABBR2 ZFAND3 DMTN ARHGDIA CTNNA2 ATP8A2 FRMPD4 SNCG SMIM13 KCNIP2 SBK1 CAMK2N2 AJM1 MICAL3 PRKG1 SPOCK2 LARGE1 KCNK9 RAB6B AMIGO2 PPEF1 KCNA1 NGFR KCNQ4 SLC2A6 SRRM3 PLXNA3 CNTN2 GPR26 KCNH7 RUNDC3A TANGO6 GPR158 CALM3 KIF5A BCL11B PPM1L POU4F2 GALNT8 ZBTB38 APC2 BEND4 DSCAM BEAN1 ADGRB2 ST7 PRRT4 ABCG4 C2CD5 CYP2U1 CALM1 NDUFA9 CELF4 TMEM145 GLS2 PURG WASF1 ERC2 LRRC36 SPTBN4 SYT3 DIRAS1 CTIF ZDHHC19 TUBB2A NDRG3 SNTG1 ACHE HPRT1 NDST3 DISP2 NFASC GAP43 APLP1 PDIA2 TMEFF2 RUNDC3B INSYN1 CCDC184 VPS9D1 CNNM1 SPTAN1 PKD1 NAP1L2 EDA ATG4A REEP1 ZDHHC11B GPHN GNAT3 HCN3 ENTREP1 ID4 IMPG2 RALGDS MAP7D1 CPLX2 ADCY2 TXNDC15 SLC17A7 CTNNBL1 HIVEP3 RCAN2 CYP2A6 MICAL1 CDK5R2 RAB6A ZNF470 CELF6 NCS1 ADCK5 AKAP1 GPRIN1 SLC29A4 MAP3K13 NDRG4 CERS6 PCBP3 PLEKHM3 TAGLN3 PEG3 MATCAP1 SLC4A10 PODXL2 SLC38A7 HYCC2 PRMT8 CPLX3 TMEM151B ATXN7L2 ATP6V1G2 PPFIA2 PILRA TOP6BL PITPNM2 MAP3K9 TTBK1 DNAJC6 ABL2 CPT1C HS6ST3 CHRM5 KCNA2 PTPN5 CRMP1 RTN4 CSDC2 NR0B1 DOCK11 FBXO45 SLC25A16 LRRC49 CXXC4 HERC1 SLC10A7 MACROD2 LPAR3 FHOD3 RNFT2 SNPH ADGRB1 GRIP1 APBB1 GNAL SYNE1 RIMKLA PTPRT CHRNA2 MTMR7 PIRT VSTM2B SLC35F3 GAB2 JPH4 FBLL1 CELF1 TMEM74B PSMG2 RYR2 PCSK2 ST8SIA3 RGL1 YWHAH ZFP90 NYAP2 NAP1L3 POFUT4 LANCL3 LRRC24 SPIC UNC13A SERGEF FAIM2 EMB PLEKHA6 KIFC2 ATP1A3 VGF SRSF8 KCNJ9 RPRM SLITRK1 KCNB2 SNRPN MROH8 SLC9B2 GNB3 UBE2D1 TMEM275 SLC16A14 CCSER1 TRHDE ARFRP1 ACTL6B CBARP CIC SPTSSB ECSIT SCN9A FAM20B PCMT1 KCNC1 TRNAU1AP P2RX3 MAP1B VARS2 CES4A OSBP2 BIN1 KLHL1 FAM131B HOXD1 SH2B2 SCAPER CYP4X1 UNCX FOXD4 CACNG2 NEFH GPM6A MTCL3 SRD5A1 NAV2 EPHA8 BSN ZNF688 JAZF1 CACNG7 PROKR1 ZFP69B PTPRS PCDHA1 DPYSL3 RIMS3 SV2B RALA GNAZ C3orf70 DNAJB2 HCN4 PTPRN SULT4A1 TOMM40L UPP1 SVOP XKR6 PIGZ MAPK8IP2 CAMK1D GPR19 CEND1 C19orf12 PCDH11X RUFY2 CACNA1A MCF2L2 SLC45A1 PLCXD3 STK38 RIPPLY2 MAGI2 MVD ASTN1 SDC3 PRKAR1B INPP4A CASKIN1 RHOBTB2 LRFN5 KLF7 GPC1 PCDHA13 DAB1 PCDHA10 ABCA7 FBXL16 NPM2 TEX2 DRP2 SUSD4 ABLIM3 MDFIC2 FBXO27 MAP7D2 DZIP3 ZSWIM3 CCDC88A SEPTIN3 GREB1 CAMSAP3 CRHR1 LINGO1 RIMS4 ATRNL1 CCDC177 NTRK2 TMEM35A AK1 MYCBP2 ZNF668 MAPK8IP1 PRB2 ACAT1 RNF125 PSD PROKR2 LHFPL4 TCAF1 RAB27B PCDHA5 CHRM2 MAPK4 FBXL17 MYT1L CACNA1B NCAM1 LACC1 LRRFIP2 ISLR2 KCNS1 OR2T6 TLX1 NEXMIF SGIP1 TRIM36 WDR17 STMN3 CYP4A11 TRIM67 PCSK7 BCL11A SYT15 TMEM191C DISP3 ANO5
Column: 41593_2026_2432_MOESM2_ESM.xlsx-Supplementary_Table_4-Unnamed_10

Genes (27): AGR3 ZNF705G GAD1 ANKRD6 RFPL3 NLRP5 GPR151 RLBP1 HES1 LACTBL1 EBF3 GBP6 ST8SIA2 MPPED2 AGR2 TNFRSF8 NPC1L1 USP17L2 DPF3 SERPINA10 F3 SLC6A14 CELA1 PPP4R4 RAET1G TMEM202 DHRS7C
Column: 41593_2026_2432_MOESM2_ESM.xlsx-Supplementary_Table_4-Unnamed_11

Genes (658): TMEM183A TMEM266 UBE2Q2 LRTOMT LVRN PIH1D2 SLC5A7 PHACTR2 IFT172 LRTM2 DNAH17 AK9 OR7C1 MEIKIN RBM24 ABCA9 KNCN TERB1 RGPD4 SPAG6 CIMIP6 ARHGAP39 RAB37 MGLL GPX2 RAB15 HHLA2 FARS2 VSIG10L2 CCDC197 COXFA4L2 CHRNA9 FCRL2 CFAP90 DEGS2 DIXDC1 RGS12 MAP1S ARMC2 CFAP58 PDE6H SLC34A3 TMC2 DNAJC5B RIBC1 LRRC10B GCKR NDEL1 HS3ST5 SMPX CYP4B1 AGPAT3 IFT57 LOXHD1 FAM120B SKOR2 BDNF GNRH2 CFAP54 C10orf90 GOLGA8T KRTAP5-1 LRP2BP GLT6D1 ZNF318 FCHO1 NOXRED1 RHPN1 TEKT4 NAALADL1 HGFAC MYO7A CFAP206 AP3M2 NPHP4 PRKCQ DLL1 HES2 LRGUK DRC5 DNAH5 APLF MFNG CRH CFAP77 IL18RAP SLC7A9 LRRC43 WDPCP SCNN1A TRIM14 MTUS2 CFAP126 CLEC18A COLQ BAIAP3 CAMK2N1 CLCA1 TBL1Y SPAG1 CAMK1G HNRNPF MAGI3 NAT14 ATPSCKMT TST ANKRD42 OR2AG2 GALNTL6 TP73 CCDC170 C5AR1 EPS8L2 SNX29 CDC25B GUCA1C LRBA TTC16 RAB26 BIRC2 TPM1 C22orf42 C16orf96 LRRC27 ARHGAP44 ANKRD22 ALDH5A1 GFI1 LRRC56 OSBPL3 ZNF497 SPATA17 C4orf50 TRIM62 IFT140 CDKL4 PLIN5 KRTAP9-7 CFAP74 SNTG2 ORAI2 IFT54 DUSP18 STARD10 SAMD14 PRELP CCDC69 EFHC2 LRRC53 TJAP1 FAM131A STAB2 IMPG1 GPR156 DET1 ZNF474 CYB5R1 CFAP157 PGPEP1L SMIM5 RIPOR2 PRKCSH MKRN3 CFAP69 SNX33 OXR1 SHTN1 SCN11A VASH2 DNALI1 ASIC4 NME5 DLK2 CIB3 GRID2IP SKOR1 SDR42E2 FNDC9 ZNF19 SPEF2 CDH22 CYP2S1 ZNF273 PPP1R16A TEX26 KLRC1 INTU IFNLR1 CIMAP1B MYO3B KCNV1 OTOF PLA2G4E DNAJB13 CCRL2 TTC24 EFCAB10 LBR GSDME CEP152 NIM1K GSG1L A1BG TCP11X1 CD164L2 VSIG8 SLC38A8 C2orf80 ANKFN1 CFAP184 TTLL9 EIF2S3B ANKRD24 DNAI1 DSCAML1 SLC37A1 TMEM108 CFAP57 DYNC2H1 POPDC1 DLL3 DNAH11 NXF2 ENKUR OGDHL DPCD CABP1 ZFHX2 OR2C1 DCLK3 GNG14 CTXND2 ACSL6 DUSP14 MOB3B CAP2 FAM227B GPAT3 PPP1R27 CIMIP4 LRRC37A3 PPIP5K1 CFAP299 ZSCAN30 FABP12 CETN2 C13orf42 TEX9 CLTCL1 LRCH3 CUBN SPEF1 CLVS1 SGCG SLC25A48 HIC2 LHFPL5 FSTL4 MTMR11 MINAR2 CLRN1 GRXCR2 MOK ZDHHC22 SMKR1 MNS1 PKIB CLTA LMLN RAVER2 FCRL4 TWF2 SPATA4 PLSCR5 NEB KLHL33 JAG2 SLC8A2 OR6A2 MUC4 SHC1 AGBL4 TMEM255B GLB1L2 CDHR1 HTR4 CKMT1B STRC LDLRAD1 ZC2HC1C SLC22A31 LMO1 LRRC20 ANKRD66 SLC7A14 TTC34 WFDC13 CLEC12B CLASP1 ZNF778 XIRP2 HTR3B THBS3 ALDH3A2 SLC9A2 ARMC3 MPST C16orf46 MPP7 ABCD2 CA7 MAP2K5 BTBD17 DNAH6 NOL4 EN1 CLCA4 USH2A ZNF441 LIAT1 TNFRSF6B RNF128 CEP126 SMIM14 FCRL1 TNNI3K DENND6B CKMT1A CFAP73 UBXN10 BDH1 CHRNA10 GHRH KCNS3 IGFBP2 DLG2 STPG2 ASNS SAXO2 ABCA6 SMIM35 AK8 TRIOBP LRRC73 FAM25A CLRN2 SPSB4 PRUNE2 LCN15 SYN3 TMPRSS3 PGA5 SLC4A5 LMOD2 CFAP221 GSG1L2 RNF149 EFCAB6 KLHL32 KLHL41 DNAJA4 SEMA6C TMEM74 TRIT1 ELFN2 BICDL2 RXRB FAM107B DRC9 UNC5A FGF5 SPINK1 KIF9 OR7A5 MMEL1 C6orf118 BMAL2 TRABD2A SYT5 CLDN18 ANXA4 CHST10 BAIAP2L2 CLEC18B TMEM182 LONRF2 NARF TXK ADGRV1 BIK CCPG1 WDR38 TGM3 PPP1R7 GRID1 FAAH2 KCP KCNMA1 JHY TTC29 DUSP15 C3orf52 ICA1L PPIL6 KLRD1 TMEM52 GNG8 ZXDC ZSCAN5A WNT8A TMIE GALP ATOH1 SCGB2A1 ADAD1 ESPN TTC14 ZNF487 CRIP3 MORC1 HSPH1 GPLD1 OR1D2 C1orf232 SYT14 MSC ZBBX RASD2 MEAK7 IL21 INO80 CCDC39 C10orf67 SPATA45 FLYWCH1 TMC1 ADORA1 CCDC175 SLC17A8 MINDY4B INSC JADE2 FBXO36 DNAI2 CRB2 FBRS SPMAP1 CEL DCTN1 TM7SF3 PRTN3 DNAH9 WWOX ZDHHC21 MAPK12 PASK PTBP1 WFDC3 SPA17 GRIK5 GPR4 CCDC146 DRGX USP43 TREM1 FSIP1 SMIM18 TMCO6 ATXN7L1 CFAP263 MAP2 GPSM2 KIF6 OPA3 ZNF214 FHIT ABCA10 CABP2 RGS3 LMOD1 PREPL CCDC181 IQCH LRRIQ1 RABEP2 PDE11A TMEM232 ISX DLGAP4 CELA3B CXCL14 GIPC3 AP3S1 RC3H2 TEKT2 PTRH1 INSYN2A GLP2R BBOF1 PCYT1A MAP7 CSPP1 FGGY TIPE1 LPCAT3 MAPKBP1 MPDZ DAGLA MT-ND3 SFXN3 C10orf53 CTR9 NRG4 PDE4C GPR68 LRP8 DRC1 CLEC18C NUP153 ERFE RPEL1 RIIAD1 OSBP MORN3 MIPEP ANXA13 IP6K3 KCNH6 MYH13 IQUB CD5L POU4F3 ROPN1L NCEH1 KIF19 RETNLB SCGB3A2 MSANTD1 KIF21A KLRC2 ABCC11 RNF224 SH2D4B FCN3 ERO1B RTN4RL2 PLCH2 PLA2G10 C22orf23 ATP2A1 CHRNA1 MYCBPAP MYO1H AGK CYLD ALKBH5 SAMD15 CFAP410 REM1 IQCK EBI3 CIMIP5 DYTN TMEM101 PTPRQ CD1D AEN ERICH3 TFDP2 ATP6V1C2 TBX4 NECAB3 SAG LCA5L KRT77 SLC36A4 ENTPD5 FBXO16 SLC7A6 KSR2 PHTF1 PKIG TSEN2 ANKK1 METTL24 KATNAL2 TNNI3 ALLC HLA-DQA2 MFHAS1 IL2 VPS53 ABTB2 PDE6D DPH6 HOMER2 CCDC191 CNGA3 PSG9 LHX3 TRPA1 DEFB124 MAP2K3 ABHD16A KCNF1 TMEM114 IL18R1 SPATA31G1 C1orf185 TTC39B TNIP3 TREML4 FOXN1 DUXA FAM81A TCP10L SLC6A8 GDPD4 SOAT2 DRC3 PCSK5 C12orf42 TTC5 POU2AF1 CAMTA2 TMEM63C SPATA6L GLB1L3 WDR49 ATG9B CIMIP2C ULK4 TJP2 CCDC93 CDH24 MDH1B FBXO15 SORCS3 CCDC24 NOD2 PJVK CCDC78 CALCOCO2 DNAAF3 MYOZ3 ADRA1A CATSPER2 FER1L6 SLC12A1 RGS22 SEC14L5 CFAP46 IFT88 ATP2B2 GAL3ST1 ERICH6 DGKZ BTG4
Column: 41593_2026_2432_MOESM2_ESM.xlsx-Supplementary_Table_4-Unnamed_12

Genes (144): GINS3 TTPA VGLL3 ENTPD2 MOXD1 COL5A3 MAEL S100B RAP1GAP PHLDA3 TBX22 FAM78B LRRC8B MTNR1A NAPEPLD ARHGEF4 BMP8B POU3F2 ASPNAT BCAS1 SLITRK2 PGCKA1 ADCY6 TMOD2 PLEKHG3 GPR83 KAT2B DEPDC7 PHLDB2 ADGRB3 PLAAT3 FOXD3 GFRA3 STARD13 C1orf198 LAMC1 LPL SLC35F1 SERPINB9 DTX4 FADS2 COL20A1 CFAP20 ITGB3 CTXND1 CDH19 EGFL8 DST FOXD2 COL19A1 ITGA6 GRIA2 LRRC4 SPATA6 HEPACAM GPR37L1 RHEBL1 ART3 OLFML2A ILDR2 PLEKHA4 VAX1 LPCAT2 FOXE3 MEGF9 WIPF1 SCN7A ARHGAP23 CTNNAL1 ABCA8 GPM6B EFCAB8 GNG2 ITPK1 MAP4K4 CTNNA3 MAP4K5 PMP2 P2RX6 AHR DLX1 HSD17B14 GAS7 DUSP4 ENDOD1 ZEB2 RAP1GDS1 GALK2 SUN5 LMTK1 OPCML GRIK3 FSTL5 SNX18 CAPN5 AFAP1L2 DIP2B TEAD1 RAP1A CGAS ELOVL2 PPP2R2B NID2 SDK2 ITGA4 USP53 PMEPA1 MMP15 TMEM144 ERBB3 MMD2 DMD FHDC1 ANKRD44 RHOJ DHH TMEM92 ANGPTL4 OAF ARPC1B LAMA2 CCL24 ADAM23 GATM TMEM132B CLN8 NUDT4 ARHGEF10 QKI PLP1 SECISBP2L HDAC4 ALDH18A1 MICALL2 GRIN2B MT2A EGFLAM COL28A1 PLXDC2 CHST3 CTDSPL SLC17A3 TMC6 EMP2
Column: 41593_2026_2432_MOESM2_ESM.xlsx-Supplementary_Table_4-Unnamed_13

Genes (147): RND3 PAIP1 RTBDN PRLR CCDC47 MYL2 CARMIL1 ANKS1B EXOC4 LRRC17 ECRG4 OOEP PPP1R36 LNPK EEF1G SOX5 HPDL GPR137C PRKCA ZDHHC5 OGA LIMCH1 FNDC3A MIEN1 IRAK4 ACTR6 KANSL2 UGGT2 CFAP300 NUP62 ASIC5 FMN1 YAP1 FGF3 DAAM1 TRIM31 BLTP3B RFT1 FBXO2 MAMSTR FBXO44 PRSS3 PRR7 FGF19 CTXN1 TWF1 FOXG1 FPGT JUND AKAP13 ASB8 PRKD1 LDHAL6B KLHL14 NXT1 HACD4 PCOLCE2 GTPBP8 IRF2BPL DHX15 GJB2 MPG SPINT2 LYRM1 KCNV2 ASPH PSG7 ANAPC15 NDUFB9 NEUROG1 SPOCK1 AIF1L BMX ASXL3 ZCCHC17 GDF11 EIF3E TRDN CCDC110 CLDN10 ERO1A SEMA3C TMEM270 TMEM117 C2CD3 SCYL2 KAT6B CSRP3 PDCD2 NDUFC2 SAAL1 DCLK1 RELL1 SLF1 PTN FZD5 IRF6 METTL9 NUTM1 CYB5A MTCH1 TMSB15A MYH14 MRPL3 CNPY2 TUT4 FUNDC2 UMAD1 CAND1 SLC12A6 FOXD4L4 XKR4 CYP27C1 P2RY4 DEPDC4 PEX5L MRPL23 TBCC SEC11C TSPAN3 OR10AD1 KIF5C MC5R LBX2 LYPD6 PNRC1 HACD2 IRX5 CD24 ALYREF NPY2R EXTL2 OOSP2 ZSCAN20 MED13L DDIT4 ANKIB1 SRGAP3 CCND1 CDK4 IRX3 SIX1 PSAPL1 GINS2 SFT2D2 SKIC3 PCDHB6
Column: 41593_2026_2432_MOESM2_ESM.xlsx-Supplementary_Table_4-Unnamed_14

Genes (42): TCN1 TRPC1 DMRTC2 OR10R2 CLPSL2 NPY ASDURF G6PC2 IL22RA2 ERRFI1 SLC36A2 OTOP1 GPR37 ARHGEF9 TENM4 TSSK1B TOX3 ARHGEF6 CSTPP1 GSAP ZC3H11B SORCS1 DSTYK GPR15 KCNJ11 NUMB TMOD1 SH3RF1 HTR1F CD52 HOOK1 PALLD KIAA0040 CREB3L3 HS3ST3A1 ARK2C SLC25A13 PROP1 HLA-DQB2 USP26 SYT6 PABPC1L2B
Column: 41593_2026_2432_MOESM2_ESM.xlsx-Supplementary_Table_4-Unnamed_15

Genes (85): ACSM4 ADAM2 PKDREJ ATP2A2 RLN2 GPCPD1 SYT1 LDLRAD3 KCNH5 MS4A12 OR13A1 ISM2 LPGAT1 NELL2 RBM47 ABCC6 ZFP36L2 IMMP2L SLC17A2 OTX1 MSANTD2 C20orf202 TMPRSS11F ALDH3A1 OTX2 IL6 CACNA2D4 DOCK7 PCDHGB2 SIK2 DMBX1 OTOGL RHOH STUM CHRNB1 DNAJC22 GIPC2 RERE FBXW12 RICTOR HAVCR1 SLC4A2 TNFRSF21 AKR1B10 TANC2 COL17A1 TGM7 NCALD LRIG1 SLC30A3 GGT7 SMC5 ZNF621 MGAT4C SIDT1 POTED MIEF2 CALCR UBA6 LMO7 ZNF439 NRG1 AGL KHDRBS2 MAPK1 TDRD15 IFT81 WHAMM SERPINB3 TAS2R1 CEACAM6 FIMP1 AVPR1B C10orf120 SIX2 SDR16C5 VSNL1 IL17RD SLC15A1 SULF1 ENTPD3 RAB3D CNDP2 SEC14L2 LRRTM3
Column: 41593_2026_2432_MOESM2_ESM.xlsx-Supplementary_Table_4-Unnamed_17

Genes (38): GSDMA CADM2 RNF133 EML6 PTPRD SPINK4 NETO1 IAPP BBOX1 KCNN2 FEV REN GABRR3 TMEM158 LYPD2 DISP1 CAMK2D TBC1D4 STIM2 ERICH5 TSPO2 STK39 DNAJC5G CCDC195 SSTR1 CCR7 TMEM95 AATF SLCO1A2 ATP6V0A4 ADTRP ATP13A4 IL9R TBX21 CRISP2 LIPH GLTPD2 SNX31
Column: 41593_2026_2432_MOESM2_ESM.xlsx-Supplementary_Table_4-Unnamed_18

Genes (23): IL12A POTEG COL6A5 RNASE13 GOLGA8S INSL5 FGFR2 SLX1A APOBEC3B CYP8B1 ADGRG2 STC1 TOPAZ1 FREM2 MUC22 MAGED4 DCN ADH1C TXNDC2 IDO2 CTRB1 CORIN IZUMO3
Column: 41593_2026_2432_MOESM2_ESM.xlsx-Supplementary_Table_4-Unnamed_19

Genes (50): COL26A1 KANSL1 PLAUR C19orf47 SRRT DAOA MYOD1 SPEM2 NOP14 UNC93A GPR33 SACK1C RAI1 MTAP PPBP S100A2 BCOR MYO7B ZFPM1 RMI2 ZNF616 FGFBP2 SMIM33 FOXS1 GASK1A LUC7L3 KISS1 SPZ1 TMPPE CSNK2A2IP CSMD2 NACA2 ILF3 CCDC87 GOLGA6L10 SMARCA4 GDF6 IWS1 CYP2C9 TFAP4 SPO11 C1orf94 PRDM15 ALOX15B C9orf50 GP5 HPD RABL6 HTR1B HSF1
Column: 41593_2026_2432_MOESM2_ESM.xlsx-Supplementary_Table_4-Unnamed_20

Genes (160): RALGAPA2 ULK1 CCIN SLC17A4 KDM5B SGK2 NAALAD2 ZBTB43 IGF2BP1 SOCS7 DTNA ARIH1 IGF1R PHF21A ZNF397 SLC4A8 PRCC UCK2 GPR55 PHOSPHO1 COQ7 TARS2 SIRT5 ECHDC2 SOBP ARID1B MAML2 MIDN SEMA3F GJB3 SDR9C7 HACE1 FOXP1 PCDHB3 DRD5 SMAD6 MXI1 SMAD7 BCL9 HMGA2 G6PC3 GBP7 SYDE2 PCGF5 GAST CYSLTR2 BMF PDSS2 HINFP DHCR7 ADAMTS5 AAR2 CASD1 COLEC11 PAXIP1 GCGR DAPK1 ZNF197 ZRANB1 HELZ CREBRF TBC1D15 SLC16A10 AMY2B MAPK14 SELENOV FOXO3 BEND3 CLDN15 NR1D2 ADAMTS18 EBPL SOST UBE2E1 SHC4 HPSE POU2F1 MARF1 WDR82 MAML3 TRIM2 RMND5A APPL2 RYBP ZNF268 JAK1 PLAC8L1 DDB1 ZBTB44 PBX1 SMARCC1 TENT4B KLHL23 AKIRIN1 PRKAB2 ACADL RGS6 CD2AP SEMA6A CCDC169 SOHLH2 PAGE2B GLI3 WASHC2C RCAN3 SP4 ABCF2 INPP5J SERPINB11 MACO1 TLE6 RRAS2 SPATA31F1 NOMO2 PDK2 HS2ST1 IGSF3 TEAD3 SYCP2L WDR59 C20orf173 PRMT2IP RDH16 DDX3Y FAM117B LRP12 BRAF GPR179 CATSPER3 INPP1 LY6K MEA1 AASS ZNF723 TYW3 SLC67A2 MCRIP2 THBS4 GBX1 TRPM4 TTC21B GAPDHS GATB PDCD1 SGSM1 ARID1A MAN1C1 XK RIPK4 BCAR3 GNAS FAXDC2 GPC4 HIBADH CLIC6 YY1 SLC7A10 PACS1 SETD5 SSBP3
Column: 41593_2026_2432_MOESM2_ESM.xlsx-Supplementary_Table_4-Unnamed_21

Genes (66): FOSL1 DBH MRGPRX3 PDLIM3 BMERB1 PRSS16 GPRC5A KRT32 HECTD4 UBE2H IL13RA2 OR2T12 NOX3 AMIGO3 ZNF488 ROR1 NOTCH2NLA FAT3 SCUBE2 MICAL2 ARL14EPL TES KCNQ5 KRT20 IHH DEFB136 MYADM ITLN1 NBPF10 RPRML SLC4A3 COL14A1 DYNAP CXCL16 ERBIN SRF HEPH AWAT1 NOS2 VOPP1 PER1 CYP2B6 NBPF19 UGT2A3 MRAP APBB2 INCA1 TUBA3E LRRC8E KANK4 MYMK DEFB135 SYNDIG1 PKLR ANO9 NR4A1 NTSR2 CCN1 TLN2 NOTCH2 RASSF5 CFHR1 BTNL3 DPPA3 KLHL2 CIDEC
Column: 41593_2026_2432_MOESM2_ESM.xlsx-Supplementary_Table_4-Unnamed_22

Genes (170): CORO2B ITGA11 BGN EFCAB5 JPH2 COL4A1 RBPMS2 TMEM89 FKBP5 EPS8L3 ANGPT2 MYL9 RFTN1 FERMT2 HPCAL4 DCDC2C GEM PHLDB3 TGFB1I1 SULT1E1 CPE EOMES COL4A2 PDE1B VCL ITPRIPL2 FBXO47 MPRIP ARHGEF12 SEPTIN4 SEMA5A SPON1 HIP1 DENND2A PLA2G5 ARHGEF17 APEX2 ANO3 NOTCH3 FLNA MESP2 FANCE PPP1R12A CRACR2A ACSBG1 PLEKHH3 ADCY3 SCN4B RGS16 PTEN PTGIR ADRA1B CD248 PEAR1 CACNA1C SLC6A12 GBGT1 MUC7 ECM2 ROCK2 SLC38A11 STAT4 KCNAB1 CYTH3 GP1BB C9orf153 GABRR2 HIC1 MAST4 NXPH4 PDGFRB CDKN2B TMEM94 FOXB1 LPP LAMC3 IL34 EPS8 RASL12 PLXDC1 ECE1 IL1R1 SLC6A7 CCDC102B OLFML2B RGS5 SH2D3C C11orf96 OR10H5 RAB7B COX4I2 NAB1 DCBLD2 RBPMS EDNRA CRYBA4 OR51E1 PAG1 FN1 SYTL2 EBF1 PLCL1 KCNMB1 SLCO1C1 HIGD1B ABCC9 CALD1 APOL5 TRPC3 SERPINE1 PCK1 ZEB1 PPARGC1B HAAO KCNJ8 MEF2D EHD2 ARHGAP10 RAD51B GPR176 GABRD HEYL UACA PELO PDE8A SLC6A1 DOCK10 SYCP2 GUCY1B1 ADORA2B RHBDL2 SYTL4 OR14J1 SH3KBP1 GJC1 OR2B6 ASB2 FHL5 FAM162B DGKB PEAK1 SPECC1 ADRB3 CACNA1S MYLK IGFBP7 LIX1 ADCY5 DLC1 MFGE8 ITGA1 NHSL2 GPRC5C GPER1 PTP4A3 LCN2 TRPC6 GUCY1A1 TNN TFPI MYO1B STC2 S1PR3 MOCS1 ADAMTS4 PDE3A HRC PLEKHG2 TAGLN AVPR1A
Column: 41593_2026_2432_MOESM2_ESM.xlsx-Supplementary_Table_4-Unnamed_23

Genes (48): OTUD6A CYP7B1 KIZ RIPOR3 CDRT15 TNFRSF19 FRMD6 AK4 ADAMTS20 POSTN GABRA4 TANK SLC18A2 PDE4D CHL1 SLC1A3 AK5 CPM CEMIP TNFRSF11B CDH11 OTOR TBX18 ZIC3 ALPK2 COLEC12 SPARCL1 NETO2 MATN3 NPAS3 NID1 CFH PLPP1 ANKS4B COCH CRISPLD1 CSF1 NOVA1 NKD1 RANBP3L CRYM GABRB1 PRKACG ZFHX3 ARHGAP6 ROBO3 CALCRL ZP2
Column: 41593_2026_2432_MOESM2_ESM.xlsx-Supplementary_Table_4-Unnamed_24

Genes (87): ACOD1 AMPH TM4SF20 RETREG1 XBP1 SFRP5 NTS NR4A3 OR2J1 STIP1 DNAJC15 TAS2R39 FAM149A C1QTNF9B NSF IFI35 RAPSN CXCL11 ETV3L MYO1E PLEKHA5 CA8 TENT5A JADE1 TBC1D3E GDF7 NLRP8 NKAIN3 MAOA CRYBG1 FANCL ADGRG6 PM20D1 MYO5C DDI1 NXPH2 HS6ST2 ZFPM2 GNB5 SPHK2 ADAT3 NTN1 C4A ADAMTS17 CNTNAP3B EVI5 FAM25C BFSP1 SYT10 MGST3 KIF25 LRRC37A2 DOK6 PLEKHA7 SLC5A8 TENT4A OR52H1 LRRC37A ASIC2 FA2H ERP44 WNT9B LHFPL6 CAB39L URB1 OR13C5 PPTC7 CYFIP1 ARL17A WNT3 APOL4 PATE3 FBP2 DPP4 SYTL5 C19orf33 GOLGA7B VRK2 PGLYRP4 GUCY1A2 ARL17B PARD3 PDE7A ANO4 AXIN2 ABHD3 OR4N2
Column: 41593_2026_2432_MOESM2_ESM.xlsx-Supplementary_Table_4-Unnamed_25

Genes (83): NEXN B3GAT1 CALML6 MYOCD ACSM3 GOLGA6L6 ADARB1 CNKSR3 CTNND1 LMO4 OR9Q1 OR1I1 CCR3 FUT7 SYNM TRIML2 GREM1 ZNF774 ZNF684 PSTPIP2 ANKRD1 BCL6 SEMA3D SEMA3E RFXAP OOSP1 SLC41A1 METTL1 HABP2 MAP3K21 TMSB4Y PLCZ1 GNAI1 DCLK2 TCF7L2 CKM RFX3 ANKRD30B P4HA2 RAB3IP VGLL1 PAK3 ATOH8 FGF9 EHF GPR21 SP6 ANKRD29 GPR62 LAMA3 OTP SBSPON TBX10 FERMT1 PIK3C2G SPTLC3 NRAP MYRFL KALRN EDDM3A KLF12 MGAM2 ITGAV SLC26A3 CABS1 ZFAND5 CCDC190 SLC10A5 BMP2 HTR7 RERGL MGARP SLC26A9 SMIM23 PI15 FIGN OR2J3 HOXC6 BMP6 ATG16L2 ARTN LMBRD2 SERPINB13
Column: 41593_2026_2432_MOESM2_ESM.xlsx-Supplementary_Table_4-Unnamed_26

Genes (46): MYLK2 TMPRSS7 MYH1 INHBC LMAN1L HHLA1 CPA4 GPC6 NLRP2B HP GOLGA6L2 ZPLD1 SLC25A25 GAS2 SFTPC CYP2C19 FOXI3 DEFA5 CTBP2 PRODH2 MSI2 S100G PERM1 TMEM272 ERLN COL21A1 SNX20 PCDHA3 PADI3 CEP41 GALNT10 ART1 PLAAT4 IL27 CD274 ITPR2 PGLYRP2 SOX1 SYT12 CALHM4 SDK1 KCNJ16 CHP1 RPL3L TAS2R9 FAM187B
Column: 41593_2026_2432_MOESM2_ESM.xlsx-Supplementary_Table_4-Unnamed_27

Genes (40): GNA14 ZNF611 IL1R2 FOXR1 OR14K1 PCSK6 ZNF69 SLC8A3 FBXW10B DEFB123 SMIM9 AJAP1 OLIG1 ALDOB MZB1 TSPAN12 TRPM6 CLCN1 TACR1 DHRS9 INSRR UMODL1 QSOX2 CILP2 PRELID2 MAP2K1 IFNE DMBT1 NTF3 HTR1D TNFRSF9 OR3A2 TCF7L1 MED22 OR6J1 RPS6KA1 IGFBP1 CD48 DMGDH FGFR3
Column: 41593_2026_2432_MOESM2_ESM.xlsx-Supplementary_Table_4-Unnamed_28

Genes (255): APOC1 HSF4 GSTA3 NFKB1 STK32A MBP PIK3CB GEMIN7 ROPN1B CD79B UBL3 REV3L ST3GAL6 PCDH7 SLCO4A1 SOCS6 TYR LGI3 IGSF11 LRRN4CL SLF2 SAT1 STAT5A MET FER SNCA OR2AE1 KCNAB2 UGCG C12orf76 VLDLR KIT LONRF1 GMPR AP5B1 LIMD2 CHSY3 FAM53B MIOX LGI4 ABCB5 GPNMB SLC45A2 BCAN LRMDA ORAI1 RAP2B TFAP2B PATL1 SPNS1 ADGRD1 VAX2 RAB38 GYG2 NBL1 DIP2C BACE2 RAB27A RHOQ TSPAN10 MFAP3L BIRC7 MLPH LRRC39 APOBEC3D GCNT2 TRIM63 SHROOM1 ATP6V1C1 GJA3 PRKCE PHLDA1 ARHGAP42 ATM GPRIN3 CCL28 HAGHL VEGFD NARS2 CPEB2 CERT1 STX7 NCCRP1 COL24A1 ASPA SESN3 PIWIL1 LYST HPGD AVPR2 TSPAN4 CDH1 CD44 UAP1L1 TAPBPL CPN1 SGCD TRAK2 ZNF280A PMEL GDF15 RGS20 FAS C2CD4D SERPINC1 SLC24A5 LHFPL2 ZNF106 SNX8 MYO5A TYRP1 CD226 TRAF4 AQP9 PIR SULT1C2 DMXL1 BEST1 IFI16 ALX1 AP1S2 TFAP2A PAMR1 TRPM1 ACADS SLC35D4 POLR3G IRF4 IL17D SDCBP APOE RAB29 MMP17 HPS4 LZTS1 SPIRE1 GIP STAM TIMP2 CHST9 PRAG1 MYO10 NLK ADAM10 SSH2 PDGFD AEBP1 NSG1 BHLHE41 B3GLCT C5orf58 NOL3 WDR81 GPAT4 KCNJ13 CPNE8 CAPN3 WDFY1 FMNL2 MLANA PLEKHA2 ALG6 TULP4 RAB32 C13orf46 PADI1 MNMIP1 ABCC2 ERC1 ZC3H12C TMEM255A CLMB GRK3 CRYL1 CDK15 SLC43A3 COMP BNC2 BBS5 HEXB KIAA0930 TRIB2 RAI14 P2RX7 PLA1A DCT PLXNA1 NENF RAB7A VAT1 FLACC1 ATP6V1B2 CLCN7 CPQ TMEM215 TFAP2E JARID2 STXBP1 MCHR1 NAB2 RIN3 OSTM1 SORT1 APOC4 GPR137B ACCSL GPR143 BDKRB2 MLIP LONP2 GPR153 TPP1 FNIP2 EYA3 SYPL2 PTPRJ OSBPL9 ST3GAL5 EDNRB ACP5 ASAH1 ATP10A GALNT3 PIP4P2 SLC18B1 CCDC154 PLXNC1 SLC5A10 CABP7 NR1D1 SLC7A5 R3HCC1L ASB11 ST3GAL4 PAX3 PIP4K2A MITF FBXW5 ANXA5 IGSF8 SLC5A2 INPP5F CABLES1 CPEB1 RTTN NLGN1 SORD CCDC50 SERPINF1 MMP14 ESR1 BCL2A1 TNFRSF14 CYP27A1 DPPA2
Column: 41593_2026_2432_MOESM2_ESM.xlsx-Supplementary_Table_4-Unnamed_29

Genes (100): MAGEA10 XAGE3 NWD1 EXD1 TNS3 GFAP ENTPD8 OTOA SLC44A3 SRD5A2 C8B ADGRF1 GHR KY SLC22A10 NEDD4L HLA-DOA SH3GL3 UPK3B MCC GRB14 SFTPA2 KCNJ12 ATP10B AMN FUT3 VSTM1 CNTN3 ZBTB7C PRRT1B FFAR4 ASAP1 PEX11A GABRB2 ASS1 ACVR2A COL27A1 FGD3 LAIR2 SLC15A2 VTCN1 ABLIM1 TPPP2 CLCA2 ZC3H12B BCKDHB S1PR5 IGF2 NXPE2 SYTL3 C1QL1 EXT1 ITM2B PPP2R2C MAFA AUTS2 TSKS FAM237A TSPAN15 SLC17A1 S1PR4 ZNF521 CNGA2 SPIRE2 ELF5 SLC6A3 KCNH1 KRT12 PTP4A1 ADAMTS9 GADL1 SYNJ2 VEPH1 ANG NFIB NPSR1 PNMA5 ULBP1 GABRE LY75 RPS6KC1 TGFB2 RLN3 NEBL TBR1 RSPO2 USP54 CTLA4 MSLN ACTL7B CST1 PKD1L1 APP EYA4 HHIP GABRA6 TMEM278 TRIM3 LSMEM2 MS4A18
Column: 41593_2026_2432_MOESM2_ESM.xlsx-Supplementary_Table_4-Unnamed_30

Genes (24): HOXA9 ASB15 CCL21 OTOP3 OR51I1 FOXD4L6 ELSPBP1 TREX2 NT5C1A CACNA2D1 LEP UPK1A LRRC70 OR3A3 IL11 UPK3A KRT17 BATF2 TOB1 ATP4B SERPINA3 CPSF4L C2orf78 PGC
Column: 41593_2026_2432_MOESM2_ESM.xlsx-Supplementary_Table_4-Unnamed_31

Genes (40): OR1M1 CYLC1 EVA1C TGIF2 SLC27A6 POLR2F MACF1 FIGNL2 WNT9A TGM5 ADIG LGR6 OR56A3 SRY HIPK2 PDE12 PROK2 GUCY2F DNASE2B SPATA13 HOXD8 OLFM2 NOTCH2NLB LGALS7B CR1 MED8 NECTIN2 KIF4B KRT40 POTEI HOXB5 GNAT1 FATE1 KIF1C AKAP8L CUL4A PLLP GSTM1 EMD ASGR1
Column: 41593_2026_2432_MOESM2_ESM.xlsx-Supplementary_Table_4-Unnamed_32

Genes (91): TMEM229B ZNF532 KIF26B ABRA POPDC3 NEMF EPB41L2 TMEM132D SLC2A12 BMAL1 DRC4 NNT ABAT CEP162 DHX16 PLEKHH1 BSDC1 ENC1 TACC2 NHS CEMP1 DIABLO CFAP97D1 PMIS2 ME1 SEMA4D MAD2L2 EFNB2 CTAGE1 BMP7 ADAMTS19 ZBTB10 SLC19A2 CUX1 IL25 RXRG IGF2BP2 KMT2B HTR3D NCKAP5 NR6A1 BTBD16 RORB UTP25 FAM184B ATP9B WNT8B GMEB2 CCDC125 DBNDD2 ADAMTS8 FILIP1 TNFSF11 PREP COX7A2L PRTG RABGAP1L MYF6 SEC14L6 PCTP SMIM8 ODF1 SF3A3 PTTG2 BBC3 PRKX EFL1 ERMP1 TRIM71 NR2F2 TP53 SCAND3 STAT5B KCNMB4 SMTNL1 KMT2A NPPB SLC25A47 YIPF4 ELF2 ZNF839 RFPL1 KLF17 TECRL IQCN LRRC8A VN1R2 CALB1 PTCH1 CTTNBP2 ACER3
Column: 41593_2026_2432_MOESM2_ESM.xlsx-Supplementary_Table_4-Unnamed_33

Genes (74): HOPX B3GNT3 GPRC6A PGF PCDHGC4 IL10 OR5B2 DLX5 RTP4 DIO3 GPR87 ETV7 CHST6 TGM6 DTX1 COL4A6 PRPSAP1 KCNG1 RAB41 GPR52 C6orf47 RADX OAS3 CALHM3 HOXA4 CACNG1 TUBA8 IDO1 SPATS1 AIFM1 FMR1 TACSTD2 SNX24 IGSF1 DLG1 LRP4 LIN28A SHD GPR146 GRIN2A SPINK2 CELSR1 ZBTB14 SMIM36 B4GALT6 KLHL40 OR2T8 GEMIN6 NXPE4 FAM13A DLX2 PARP8 SPRY1 LYSMD1 TMIGD2 EXO5 TMUB1 ATP11C ZBTB9 PDGFRL NAALADL2 FADS6 GFOD1 GABRQ HAPLN2 PIWIL3 SLC7A2 CLDN1 DDX41 ARHGAP36 IL19 TTLL4 NLRP6 MASP1
Column: 41593_2026_2432_MOESM2_ESM.xlsx-Supplementary_Table_4-Unnamed_34

Genes (25): ZIC4 JAM3 SLC6A13 GMDS DPYS ARPP21 CXCR1 HSPA6 PID1 TWIST2 AKR1C8 FOXP2 GCM1 ANKDD1B SCARA5 TP63 KIAA1755 NGF IL23R HOXA1 MYLK4 TUBAL3 ZIC1 C7 COL1A2
Column: 41593_2026_2432_MOESM2_ESM.xlsx-Supplementary_Table_4-Unnamed_35

Genes (40): TNFSF9 ACSM5 OR13G1 PATE1 ATP13A5 EIF1AY TAC3 TMCO2 HSD3B2 MUCL1 ARFGEF3 SLC26A7 IRF3 TSSK6 WDR87 KRTAP5-7 DDAH1 LIMS4 KRT7 KRT86 KRT6B C8A TSGA13 NLRP11 AGAP6 TARM1 CATSPERG PRSS55 ELOA2 HAL CLDN11 BCAT2 ADGRE1 PYY UGT2B7 IYD MYO1A OR5B12 POTEF POTEM
Column: 41593_2026_2432_MOESM2_ESM.xlsx-Supplementary_Table_4-Unnamed_36

Paper: PMC13724278 (part 5 of 12)
